Paper: PMC5586008
Source: Rummagene, which extracts columns of genes from supplementary tables. Genes are given as human symbols even where the study used another organism, and not in the table's order.

Column: 12864_2017_4092_MOESM1_ESM.xlsx-Table_S2-Unnamed_0
Caption: Manhattan and quantile-quantile (Q-Q) plots for FCR, FI and RFI are shown in Fig. **1**  The information for SNPs suggestively associated with feed conversion ratio. Table S2. Predicted target genes from TargetScan for gga-mir-15a. Table S3. Predicted target genes from miRDB for gga-mir-15a. (XLSX 37 kb)
Genes (194): WAPL PLPP3 PCDHA2 PLXNA1 PABIR2 MBNL2 KMT2A CDKN2B EPC1 PCDHA9 PIAS1 PDCD4 PCDHA7 RAPGEF2 CDK17 TRPM3 SIX5 STK40 NFE2L1 PCDHA6 KDSR SEMA3A IL1RAPL1 PDIA6 PID1 HAS2 CASK ATXN7L1 SYNJ1 RREB1 SOCS5 NFATC3 LRRN3 PRKAR2A PAM KCNK10 DDX3X CCND1 PARD6B PCDHA1 PCDHA12 HGF COP1 SLC5A3 PCDHA3 FKBP1A LRRK1 KMT2C RNF217 BTRC GRM7 XPO7 ASH1L CAB39 ZBTB43 FKBP1C GPR63 NAA15 PDPK1 NRP2 RARB ZC2HC1A SOS2 PCDHA5 EFNB2 PPM1A OMG WNT7A ZRANB1 HOXA3 ISM2 C15orf61 NAV1 PCDHAC2 SIAH1 SCOC POTEG WNT10B PLPP1 RAB40AL SNAP25 CNIH3 FOXO1 RAB40A RSPO3 USP12 PCDHA8 WIPI2 LRP6 GNAQ EIF3A DLL1 POTEM NKD1 MIF4GD GHR TTC14 ARHGDIA KPNA3 FAM135A MAP7 SESN1 HCN1 RAP2C FOXP2 E2F3 PIK3R1 HMGXB4 ARHGAP20 PANK1 DUSP7 ZNRF2 RSF1 KLF7 ASPH PCDHA11 KCNQ5 SNX13 TASP1 SMS SOCS6 SMURF2 HSPA4L IRF2BPL JPH1 SRPRA PHF19 IRS1 CLYBL FOSL2 TAOK1 NOL4L CFAP73 RCOR3 RAB35 LDLRAD4 EIF4E3 DNAJA2 KANK1 RPS6KA3 BCL7A MALSU1 LATS2 GMPS UBR3 ANKIB1 ELK4 FAT4 FKBP5 GALNT7 INSR ZNF367 PBX3 SHOX MARCHF5 SCN1A CAMSAP1 PCDHA10 RECK ZFHX4 RAB10 DYNC1LI2 KCNA1 VAPB PLEKHA5 RUNX1 CAPRIN1 USP42 RAF1 PTPN4 PCDHA13 TMEM161B CYLD PCDHA4 USP7 ARL3 GLCE TFAP2D MIPOL1 NUFIP2 CBX6 BHLHE41 PTPRJ SCN8A PABPC1L TCF3 VPS4A CHD7 SGK1 UBE4B FRY PCDH17 SLC37A2 PCDHAC1

Column: 12864_2017_4092_MOESM1_ESM.xlsx-Table_S3-Unnamed_1
Genes (335): CAMSAP1 MTMR3 GOLT1B PTPRB LRRC32 MOB1B SWAP70 TMEM38A NUDT4 PANX1 MAPK1IP1L SPSB4 USP25 CCNY KLC4 TBPL1 RNF111 OSBPL3 RAPH1 EZH1 KLHL18 CHD6 CCDC85C ASPNAT SPTLC1 LGI2 MFN2 TAF8 DDI2 CLOCK DOCK11 ARHGAP32 IPO7 FDFT1 USP42 FERMT2 HIP1 PI4K2A NUP50 DYNC1I1 HIC2 DENND6A YWHAQ ETNK1 BSDC1 MYO7B XK TP53INP2 RAB9B RNF114 ARHGAP5 PPM1K SOCS6 UBE4B FEZ2 SERBP1 YWHAH IARS1 MPHOSPH9 TSPAN5 FOXN2 HELZ TGFBR3 DEF8 CPD EMC2 RNF10 ZMAT3 CPEB3 UBR3 CERT1 MYT1L ARHGDIA CHD2 SEH1L MAN1A2 USP31 ATXN2 ANKFY1 ANKS1A HPSE2 GORASP1 CAPZA2 WIPI2 ICA1 UEVLD RELN NIN PRRC2C VSTM2A FAM110C SLC12A2 PLEKHA5 LRP6 ANKIB1 DHX35 CLDND1 DLL4 SLIT2 TAB3 NKD1 ZDHHC15 SLC20A2 ZDHHC21 ARHGAP20 IL33R MLF2 MAP1A NTAQ1 CEP20 VPS4A KPNA6 ITPR2 CCDC28A UHMK1 CSDE1 MOB4 KIAA0930 DPH3 CD164 JAKMIP3 PLXNA2 TBL1XR1 N4BP1 SELENOO TNFAIP3 CPEB2 MTHFR JPH1 CLDN12 PHKA1 H6PD SVEP1 IL31RA AKT3 PTPRT MAP7 POT1 MAGI3 ANKRD40 PDIK1L KL PIP4P2 PPP2R5C DSEL ENC1 IBA57 AVL9 CERS5 TLK1 RPP14 SEMA6D SIAH1 MAP3K2 MOB3B TACC1 EXOC6B TXNRD3 SRPRA BAALC MCAT UGGT1 ULK1 ERLIN2 ZFHX4 SOS2 TMEM120B FAT4 NEMP1 SLC25A43 RBM6 TMTC2 NXPE3 RUBCN MPRIP NANP SUZ12 ASTN1 MAPK8 DHDDS PIMREG TMTC1 KIF5C PLPPR4 STXBP3 TRIM29 SLC66A2 BTRC MAP3K4 USP3 TOMM34 INSR GTF3C4 CDK17 RICTOR MAT1A SALL1 PAFAH1B1 DDX3X ATP6V1A PAPPA MED26 ZER1 PPM1E BLTP3A SLITRK6 TTC39B PCDH9 TMEM86A GK SYNRG AGO1 RBBP6 ARHGAP19 LYPLA2 PELI2 MTMR4 ATP6V1B2 SGK1 BAG5 HOXA3 DAGLA SEC24A CASK ENTREP2 GRAMD2B HLCS WEE1 TUT7 FAM78A RAPGEF6 UBN1 RARB AMER1 IST1 STOX2 TTC39A DNAJC6 UBASH3B TMPRSS11E ZBTB40 ZHX1 SNX24 IDH3A PHLPP2 PDPK1 CDCA4 CHIC1 STRADB SNAP47 KLHL3 SNX16 PTPN14 SMAD7 EPB41L4B PTH RECK SOX6 GLUD1 FZD3 COPS2 USPL1 RNF138 PISD SPPL2B DPP9 ATP13A3 NSMF RASAL2 RBM33 SEC16A SCOC CUL2 MRM1 RFFL SLC46A3 ITPRID2 NF1 AIFM2 KCNIP1 HSPA4L TOLLIP TFDP2 CNTNAP1 PIM3 EPHA1 VAT1 VPS26C HVCN1 PTPRR CHAC1 CNOT6L WASL DYNLT3 RNF34 SCAF11 ACBD5 IHH PLPP3 RCOR3 RFX3 BTAF1 LRIG1 SESN1 KBTBD2 SMURF1 CCSER1 WDR37 PHF19 RASSF8 SLC25A42 PHC3 PLXNA1 CCNE1 USP14 PRKG1 LATS2 GRM7 RORA TOR1AIP2 ALS2CL NBR1 EDA PNISR ARL3 CCNT2 SNRK KPNA1 SMCR8 MEOX2 MIEF1 CRKL BAIAP2 YIPF6 RGS8
